Paper: PMC2876063
Gene lists read by software from the paper's tables and supplementary files (Rummagene). Names were converted to human gene symbols, whatever the organism studied; row order is not kept.

Column: 1752-0509-4-51.nxml--mRNA
Caption: nine most significantly down-regulated and twelve most significantly up-regulated mRNA are listed in Table **2**  Some representative, direct mRNA targets of microRNA predicted by our methodLRRC2PTENPTPN13KCNJ16SLC12A1TCF21SFRP1CAMTA1ERBB4COL11A1SEMA6ARBM3LOXKCNAB1KCNMA1VEGFFASCOL1A2FN1LOXL2IGFBP3
Genes (21): SFRP1, TCF21, LOX, KCNAB1, KCNJ16, PTEN, FN1, ERBB4, FAS, IGFBP3, SLC12A1, KCNMA1, PTPN13, COL11A1, CAMTA1, LOXL2, COL1A2, VEGFA, LRRC2, SEMA6A, RBM3

Column: 1752-0509-4-51-S1.XLSX-Sheet1-Unnamed_1
Caption: up-regulated mRNA are listed in Table 2 and their heatmap is shown in Figure **1**  Additional file 1Targets of upregulated microRNA: This file contains the list of mRNA targets of upregulated microRNAs in ccRCC compared to normal kidney as identified by our method  Click here for file
Genes (11): DCDC2, SLC12A1, PTEN, PTPN13, KCNJ16, LRRC2, TCF21, CAMTA1, NTN4, SFRP1, ERBB4

Column: 1752-0509-4-51-S2.XLSX-Summary-NK-work-overlap-SAM-UpI-Unnamed_1
Caption: nine most significantly down-regulated and twelve most significantly up-regulated mRNA are listed in Table **2**  Additional file 2Targets of downregulated microRNA: This file contains the list of mRNA targets of downregulated microRNAs in ccRCC compared to normal kidney as identified by our method  Click here for file
Genes (135): AR, TRIM59, SIRPA, SPN, IFI44, MAML2, ANKRD29, NOL3, KCTD9, SUCLG2, NFIA, GRB10, LOX, CUL4B, ADAMTS5, NEK6, C1QTNF6, KCNAB1, DOCK8, ENPP3, PDCD4, FRYL, PDGFD, LIMS1, PREX1, BCLAF3, FGD6, ACAN, STS, SLC17A4, STX6, LRRC17, ZNF26, SLC16A1, DYNC1LI2, IDS, TAP1, SULF1, FMNL2, LHFPL2, ELF4, PMM2, SLC38A1, IGFBP3, SIPA1L2, DTX3L, N4BP1, ELOVL7, RGS5, RAP2B, SERP1, PGK1, SQSTM1, H2BC12, ECT2, MOB3B, DAGLB, DNAAF5, GUCY1B1, RBM3, LOXL2, ADAP2, CDH6, DEPDC1, CALU, BLOC1S6, AURKB, WWC3, MAP3K20, CAST, FAS, FKBP1A, SLC6A8, APC, LIPA, PXDN, ATP2B4, IQGAP3, CSNK1A1, CLCC1, RFX2, UBE2B, USO1, PMEPA1, ACP1, COL1A2, SPIRE1, ARL2BP, COL11A1, PLD1, PDK1, CDC40, CLK4, PSMD10, PRRC1, GIT2, KLHL24, PSMB9, PJA2, HLA-DQB2, VEGFA, STC2, DIPK2A, YIPF5, CDH4, VSIG1, CCDC50, SEMA6A, HS2ST1, DIDO1, DENR, SOBP, NBN, VEGFC, TRAM1, SRP72, NRP2, MIS18BP1, TIFA, LAMC1, NMD3, HAUS6, FAM78A, PSMB8, KCNMA1, CANX, TRIP13, TAF9B, RCHY1, FN1, INTS8, BTK, ATM, KCNE3, MCM6
